Paper: PMC5573215
Gene lists read by software from the paper's tables and supplementary files (Rummagene). Names were converted to human gene symbols, whatever the organism studied; row order is not kept.

Column: pone.0180359.s010.xlsx-dog_horse-specific_keratins-Unnamed_3
Caption: still functional (average exon level expression of 3.1x, 76.5x, 2.8x, 1024.3x and 71.1x, respectively). **S4 Table**  Summary of keratins encoded by genes that appear to be functional in dogs or horses, but inactivated or absent in the human genome.(XLSX)  Click here for additional data file
Genes (10): KRT71, KRT86, KRT37, KRT3, KRT73, KRT17, KRT10, KRT75, KRT2, KRT85

Column: pone.0180359.s007.xlsx-dog_cleaned_version-S1_Table_Compilation_of_existing_RefSeqs_for_canine_and_equine_keratin_genes; pone.0180359.s009.xlsx-Sheet1-Unnamed_3
Caption: the cluster regions of the human, dog and horse genomes were downloaded from NCBI (**S1 Table**)  Compilation of RefSeqs for canine and equine keratin genes from annotation release 104 for dogs and 102 for horses.(XLSX)  Click here for additional data file
Genes (41): KRT71, KRT3, KRT9, KRT37, KRT76, KRT82, KRT35, KRT1, KRT80, KRT84, KRT74, KRT72, KRT10, KRT17, KRT18, KRT25, KRT222, KRT2, KRT5, KRT19, KRT16, KRT32, KRT79, KRT39, KRT27, KRT78, KRT40, KRT26, KRT12, KRT7, KRT33A, KRT38, KRT36, KRT8, KRT23, KRT20, KRT24, KRT14, KRT28, KRT4, KRT15

Column: pone.0180359.s007.xlsx-dog_cleaned_version-Unnamed_2
Genes (54): KRT13, KRT24, KRT35, KRT2, KRT84, KRT12, KRT36, KRT18, KRT76, KRT33B, KRT16, KRT86, KRT37, KRT79, KRT34, KRT6B, KRT14, KRT3, KRT25, KRT222, KRT32, KRT8, KRT31, KRT71, KRT75, KRT1, KRT82, KRT33A, KRT20, KRT6A, KRT72, KRT80, KRT39, KRT28, KRT27, KRT83, KRT9, KRT81, KRT73, KRT74, KRT38, KRT10, KRT26, KRT7, KRT85, KRT40, KRT17, KRT19, KRT5, KRT23, KRT78, KRT4, KRT15, KRT77

Column: pone.0180359.s007.xlsx-horse_cleaned_version-Unnamed_2
Genes (52): KRT14, KRT79, KRT26, KRT76, KRT4, KRT84, KRT80, KRT19, KRT3, KRT7, KRT35, KRT83, KRT33B, KRT28, KRT77, KRT33A, KRT75, KRT85, KRT222, KRT74, KRT16, KRT1, KRT36, KRT37, KRT25, KRT34, KRT31, KRT20, KRT17, KRT40, KRT23, KRT6B, KRT13, KRT6C, KRT5, KRT15, KRT6A, KRT39, KRT32, KRT71, KRT73, KRT24, KRT78, KRT81, KRT8, KRT86, KRT18, KRT2, KRT72, KRT27, KRT12, KRT82

Column: pone.0180359.s009.xlsx-Sheet1-S3_Table_Nomenclature_gene_symbols_of_human_canine_and_equine_keratin_genes
Caption: nomenclature in the figure corresponds to our updated nomenclature for keratin genes (see Methods). **S3 Table**  Nomenclature (gene symbols) of human, canine and equine keratin genes.(XLSX)  Click here for additional data file
Genes (53): KRT39, KRT15, KRT2, KRT73, KRT36, KRT17, KRT5, KRT83, KRT12, KRT13, KRT7, KRT85, KRT6B, KRT8, KRT71, KRT78, KRT72, KRT33B, KRT76, KRT28, KRT3, KRT14, KRT35, KRT18, KRT20, KRT4, KRT24, KRT23, KRT79, KRT10, KRT82, KRT9, KRT80, KRT26, KRT75, KRT16, KRT40, KRT86, KRT34, KRT74, KRT38, KRT81, KRT19, KRT31, KRT37, KRT77, KRT25, KRT33A, KRT6C, KRT6A, KRT84, KRT1, KRT32

Column: pone.0180359.s009.xlsx-Sheet1-Unnamed_1
Genes (54): KRT16, KRT86, KRT10, KRT28, KRT23, KRT17, KRT75, KRT84, KRT14, KRT5, KRT20, KRT83, KRT6B, KRT80, KRT12, KRT33A, KRT4, KRT19, KRT32, KRT73, KRT26, KRT85, KRT39, KRT78, KRT36, KRT82, KRT15, KRT40, KRT77, KRT8, KRT25, KRT18, KRT79, KRT35, KRT72, KRT1, KRT34, KRT222, KRT71, KRT38, KRT2, KRT13, KRT3, KRT81, KRT6C, KRT6A, KRT31, KRT33B, KRT74, KRT7, KRT37, KRT76, KRT24, KRT9

Column: pone.0180359.s009.xlsx-Sheet1-Unnamed_4
Genes (53): KRT1, KRT76, KRT7, KRT86, KRT13, KRT4, KRT18, KRT25, KRT15, KRT9, KRT17, KRT24, KRT75, KRT28, KRT20, KRT14, KRT37, KRT16, KRT5, KRT39, KRT79, KRT84, KRT33B, KRT80, KRT26, KRT83, KRT73, KRT34, KRT6A, KRT222, KRT81, KRT32, KRT78, KRT2, KRT3, KRT38, KRT71, KRT72, KRT77, KRT85, KRT10, KRT40, KRT8, KRT35, KRT74, KRT12, KRT82, KRT6B, KRT23, KRT36, KRT33A, KRT19, KRT31

Column: pone.0180359.s009.xlsx-Sheet1-Unnamed_7
Genes (51): KRT33A, KRT74, KRT26, KRT40, KRT24, KRT32, KRT83, KRT71, KRT85, KRT2, KRT16, KRT25, KRT7, KRT23, KRT18, KRT80, KRT75, KRT13, KRT17, KRT222, KRT77, KRT1, KRT79, KRT19, KRT5, KRT84, KRT81, KRT12, KRT15, KRT76, KRT6A, KRT86, KRT6B, KRT6C, KRT33B, KRT36, KRT82, KRT8, KRT14, KRT72, KRT34, KRT37, KRT31, KRT73, KRT3, KRT35, KRT4, KRT20, KRT28, KRT78, KRT39

Column: pone.0180359.s011.xlsx-Horse-Updated_NCBI_gene_symbol
Caption: dog keratin genes and nine horse keratin genes remain different from our curated annotation (**S5 Table**)  Genes with remaining differences between NCBI annotation and our manual curation.(XLSX)  Click here for additional data file
Genes (6): KRT78, KRT85, KRT8, KRT18, KRT16, KRT20
